Paper: PMC3145613
Gene lists read by software from the paper's tables and supplementary files (Rummagene). Names were converted to human gene symbols, whatever the organism studied; row order is not kept.

Column: pgen.1002177.s007.xls-QRS_txt-Locus
Caption: each method are provided for PR interval, QRS interval, and QT interval (Tables S3, **S4**)  Top associations for QRS interval. The column information is the same as for Table S3.(XLS)  Click here for additional data file
Genes (217): RTP3 CACNG8 TUT7 TNFRSF21 KCNK3 SCAMP1 LHFPL2 GLRB MS4A10 UNC13B MKLN1 E2F6 OR1S2 EYA3 TTR GADD45GIP1 PRRX1 DDHD1 OR8A1 ATP8A1 DEPDC1 SCNN1A ITGBL1 DZIP1 VN1R2 PDGFRL CCNK NPAS3 GPX3 ABCG2 SETBP1 APBB2 RBPJ CDH20 DNMBP RHOD ALPK2 SS18 MBD5 KIAA0930 IPCEF1 SPARCL1 NRG3 CCL19 ABCA12 PRKACA UBE2L3 SCMH1 CYYR1 LENG8 C1orf21 TIE1 BNIP3 ZC3HAV1 MAPKAPK5 MTHFS WNT2 MACROH2A2 NDUFA3 OR1D2 PCDH7 PLK2 ZNF71 ZNF492 ULK1 FGF1 ROMO1 AMN SORCS2 KLHL3 DLG4 GADD45A CHI3L2 GAS7 ERBB4 TRIP10 PYCR3 WWC1 PANX3 INPP5J RGS2 CENPU FBN3 GCDH FKBP1B LCE1F PNPT1 ZNF554 LARGE2 PDE4B USP50 ITK ARL15 SCN10A SLC38A2 KCNA4 EREG UTRN CLSTN2 SEMA5A KDM4A GFUS GPR108 HMGA2 CDKN1A TBX20 CASQ2 CNTN5 CHN2 RABEP2 GPX7 BCL9 RTBDN PDE1B THAP12 IMPACT RBFOX1 RGS7 RFTN1 PREX2 CACNB2 EML4 CERCAM SYTL2 PRKN RBM18 PALM2AKAP2 CARD11 DAD1 ABI2 ADARB2 TNFRSF1A PHACTR2 ASB2 EYA2 ALDH2 HS6ST1 LDB2 STYK1 MTMR9 IYD COL22A1 G0S2 PRCP FAP NFIA ANGPTL4 PLAU SIX3 CPEB4 ASGR1 ZBTB14 GCA CSMD1 FCGR1A PAFAH1B3 HSD17B14 RIPPLY2 HYCC1 KCNS1 ATE1 GRIN2B RTCB BCL2L11 SRPRB ARHGAP25 AIG1 GFRA1 OR7C2 CDC42EP5 LMX1A RAB3IL1 SCN5A NFIX POLD4 NR4A3 GPR6 CCR8 OR1S1 CHRDL2 SF3B3 ZHX1 PLA2G3 AJAP1 UBXN2A C10orf90 SLAIN2 MAPK4 TPTE ETV6 DEPDC1B DSP UBE2E2 COQ7 SCD ARHGAP11A ACSL1 SELE ADGRD1 STK32B ALCAM SH2B3 RPL6 FST GLIPR2 MAGI3 KIF14 EIF5A GOSR2 SPOCK3 ZHX3 STK11 CPB1 ZNF407 CEP85L RUSC2 THOP1

Column: pgen.1002177.s008.xls-QT_txt-Locus
Caption: method are provided for PR interval, QRS interval, and QT interval (Tables S3, S4, **S5**)  Top associations for QT interval. The column information is the same as for Table S3.(XLS)  Click here for additional data file
Genes (220): HNRNPU SHH PHTF2 OR52N2 C1QBP SMARCAD1 CXCL2 HOXC5 RNF10 TRPM5 HMGA1 CPS1 PSPN GPR25 TBXT VPS18 NOS1AP CELF1 ARNT2 PPP2R2B NFAT5 FKBP5 TNFSF9 MBNL2 KCNS3 OLFML2B TICAM2 NUP88 CERS6 ARCN1 GPR4 FEM1C OR56A3 LBX1 KCNK3 ADAMTS10 SLC24A4 IL17A SYNDIG1 MTERF1 FASTKD4 CBLN2 RALGAPA1 RBX1 PKIA ARL6 OR52N1 OMP ST6GALNAC3 KCNH2 MYO7A ASCC3 CNN3 C4BPA IVD CRYBB1 APOH C6orf62 YLPM1 C1RL CTNNA3 KCNQ1 F13A1 SLC15A1 JAG1 GTF2F1 PRICKLE1 C3AR1 IRX4 SOX30 C9orf43 NLRP5 PLN CRADD TREH SLC8A1 MXI1 IMPG2 DAAM1 ANKS1B BAHD1 SLC22A14 PAPPA2 PLEKHA3 CACNA1A MYL4 ID1 MAGI1 LCOR CTNNA2 CAPN10 ABCG1 NRDC CAT CHL1 GPR68 HLA-DOB CTSD CD2 FSTL4 HOXD13 PRCP SIGLEC7 SPINK5 TTF2 MOAP1 GPSM1 ADPRM SCN5A CASQ2 HIVEP1 ADORA2B HTR7 SYNE3 GLTP HOXC8 CAV1 DRD2 RUVBL2 CCDC3 TRPS1 ATP6V0A4 ITGA11 BCL2L14 SLC41A2 TAP2 SLIT1 POM121 SLC22A15 SPAG17 PTGIS NDRG4 RPL22 ICMT CD1E CAPN5 BLOC1S5 SULT1E1 ZFR TRPC4 HNRNPR RPL31 SYN3 CTDSPL OSTM1 DPT SPINT1 LIG3 CNTN4 CDC27 WDR26 PTN FOXJ3 SMC3 P4HB PPP2R5C SMYD2 WDR3 ST3GAL1 DDX46 NPAS2 LYSET BASP1 LTK ZNF101 SLC31A2 DYNC1I1 SOCS3 FGF23 CD101 FPGT LOC400499 ZNF33A XPO7 SPTBN1 EFCAB11 SCO1 RHOC PAPOLG ZNF223 SPATA31H1 ST13 BLZF1 TAF1A LRMDA DKK2 SORCS2 FN1 ARID5A MAS1 CEP85L CSN1S1 MIS18A LAIR2 ATP6V1C1 ST6GALNAC1 LITAF PRKN TCF7L1 NEUROD6 DNAJB4 SMYD3 LRAT GPAM FBXW2 MEGF9 CNOT11 CRYBG3 MYO1F NUP133 LZTS1 ASTN2 IGFBPL1 IGF2R ATP1B1 ACSL3 REPIN1 DDX6 THUMPD3 NXPH1

Column: pgen.1002177.s006.xls-PR_txt-Locus
Caption: positives from each method are provided for PR interval, QRS interval, and QT interval (**Tables S3**)  Top associations for PR interval. The top 100 associations are reported for GWiS, minSNP, minSNP-P, BIMBAM, VEGAS, and LASSO. The locus name concatenates the named genes within the start and end positions indicated. Additional columns provide the number of SNPs, the effective number of tests, the number of independent associations within the region (), the p-value (), the rank from 1 through 100, and an indicator for known positives (isKnownPositive).(XLS)  Click here for additional data file
Genes (213): IFNW1 LY86 FMN2 TP63 CC2D2B CHDH RPS23 CD163 SCN10A FBN2 PTPRCAP CCL25 P4HB GPR152 GOLPH3 UNC5C PSG1 HHIP LGALSL SLCO4C1 SORBS2 STK32B TRPM3 HLA-F EFNA5 TEAD1 SH3RF1 HSF2 FGFBP1 SENP5 CDC42EP3 MYOCD SOS1 SACM1L COL6A2 HS6ST3 CDH6 PLCB3 HAO1 CA1 GPHN TBL1XR1 TNKS2 PHKG2 DHX15 BST1 MPC1 MESP1 ACAP1 PLEK POSTN CPB2 BNIP1 CMA1 PCDH15 FTCD BTF3 PEX11A GRM5 ZBTB6 NLRP3 CLEC2D TBX5 RAP2B TSPAN14 POLR2L CRY2 PTPN21 HCN4 ZC3H13 PTPRC MAGI1 MRPS30 PRUNE2 GCNT3 SH3BGRL3 SGMS1 SLC22A12 KIRREL3 BPIFA2 OR2W3 KLF7 ANO4 ZNF442 CLEC3A GRIK4 TRIM15 SBSPON UBE2D2 PPP2CA CLK4 SUPT7L CDH4 MED13L CUL7 SCYL1 CNTN3 UVRAG CORO1B RUNX3 ITSN1 SATB1 BHMT MGAT5B PI16 CAMSAP1 OR13C4 DGKB TARBP1 TBC1D2 MATN3 MEIS1 RERE LLGL1 CLTA CAP1 PGM1 JAG2 NAGS PFKM IRX3 NDRG2 ZCCHC24 NEUROD1 SPOCK1 TBX6 LIMD1 CNTNAP2 HOMER1 GALNT8 CAV1 PPT1 ADH1C DBN1 PRKAG2 CFAP43 COLEC10 UST PDE3A RABGAP1 OLFM4 TIMM23 KCNC1 MYF5 STXBP5L ADGB OR51D1 KRT6B SRSF11 UMODL1 ACYP2 CD38 TNFRSF13B BTBD9 ZNF365 MITF ERMP1 SCARF1 TENM4 GRIA1 TNIP3 CADPS EYA4 CDH13 NKX6-2 CEP44 TRIM68 CABP4 CCDC7 MGST2 ZBP1 SCN5A ASIC2 LHCGR SOX4 BAX ADGRV1 MYH1 MUC20 LAPTM4A DEFA1 CRH MLANA PLOD2 ADPRHL1 XPO4 CALM2 QDPR YES1 WDR91 NPR3 RPS6KB2 KCNQ5 ALX4 SMOC2 PPP1R3C STAC CSMD1 PRICKLE1 COMMD7 KCNK10 ARHGEF3 PTCRA IL7R MGST3 KCTD1 SRCAP CAV2 PDZD2 PKP3 SH2D4B COL2A1 LRP1B
